Paper: PMC12683784
Source: Rummagene, which extracts columns of genes from supplementary tables. Genes are given as human symbols even where the study used another organism, and not in the table's order.

Column: 12903_2025_7232_MOESM1_ESM.docx-1-Gene_symbol
Genes (59): UBR1, DKK1, EVC, LTBP3, FLNB, GRHL2, WNT10A, BMPR2, OFD1, GREM2, JAG1, KMT2D, RUNX2, TFAP2B, COL1A2, ANTXR1, FGFR3, RPS6KA3, SMOC2, RECQL4, WNT10B, SHH, KDF1, TSPEAR, FGFR1, GJA1, FOXC1, BMP4, FGF10, MSX1, COL1A1, FGFR2, DSP, EDAR, KREMEN1, LEF1, CREBBP, EVC2, TP63, ADAMTS2, GLI3, DLX3, PITX2, IRF6, AXIN2, PAX9, EDARADD, CDH1, TBX3, NSD1, LRP6, EDA, MKKS, OPN3, NECTIN1, BCOR, GLI2, KDM6A, LAMA3
